Source: Rummagene, which extracts columns of genes from supplementary tables. Genes are given as human symbols even where the study used another organism, and not in the table's order.

Genes (6): ATM E2F1 HDAC9 TP53 TP73 UVRAG
Column: RA-010-D0RA05819J.nxml--Protein
Caption: cell cycle checkpoint kinases including p53, UVRAG, p73, ATM, E2F1, Parkin, HDAC, and PARP (**Table 2**)  Proteins involved in the interplay of the autophagy and DNA damage responses. Adapted from A. T. Vessoni et al., Cell Death and Differentiation, 2013, 20, 1444–1454, DOI: 10.1038/cdd.2013.103. (Re-use permission was taken from the corresponding author through email)P53P73UVRAGE2F1ParkinATMHDACPARP

Paper: PMC9057019
